Paper: PMC5159273
Source: Rummagene, which extracts columns of genes from supplementary tables. Genes are given as human symbols even where the study used another organism, and not in the table's order.

Column: v1.xml-Table_3-Gene_Name
Genes (5): ABL1, CHEK2, PTEN, AP5Z1, HINFP
